Source: Rummagene, which extracts columns of genes from supplementary tables. Genes are given as human symbols even where the study used another organism, and not in the table's order.

Genes (5): C2 C3 C4A C5 C6
Column: ao1c06637.nxml--catalyst
Caption: of 4H-benzo[d][1,3]oxazines. Accordingly, several cationic gold(I) complexes were assayed to determine the best yield (**Table 1**)  Optimization of the Gold(I)-Catalyzed Synthesis of 4H-Benzo[d][1,3]oxazine 16aC1C2C3C4C5C6

Paper: PMC8892638
